Paper: PMC10300032
Gene lists read by software from the paper's tables and supplementary files (Rummagene). Names were converted to human gene symbols, whatever the organism studied; row order is not kept.

Column: 41598_2023_37541_MOESM2_ESM.xlsx-Table_S2-Unnamed_3
Caption: Supplementary Tables
Genes (94): ANXA5, B4GALT1, BIK, BLOC1S1, BSCL2, BSG, CCDC74A, CCZ1B, CD151, CENPU, CHI3L2, CPNE1, CRYZ, CSTB, CTSH, CTSS, DNPH1, DPP7, DUS3L, EAF2, EIF3C, ENC1, ENTPD1, ERAP2, FASTKD4, FCRLA, GLRX5, GM2A, GTF2H2, HIGD2A, HLA-DQA1, HLA-DQA2, HLA-DQB1, HLA-DQB2, HLA-DRB1, HLA-DRB5, IL16, IQCB1, IQGAP1, ITPA, JADE2, LRWD1, MCOLN2, MGST3, MMD, MRPL14, MRPL21, MRPL54, MYBL2, NAGK, NDUFA12, NDUFA6, NDUFS5, NIPSNAP1, NT5C3B, NT5DC1, NUB1, NUDT2, ORMDL3, PACSIN2, PLEKHF2, PNP, POLE4, PPP1R15A, PRDX2, PRKAB1, RAB31, RABAC1, RPL36AL, RPL8, RPS2, RPS23, RPS26, RPS28, SAMD10, SLC1A4, SLFN5, TAPBPL, TBC1D4, TMBIM1, TMEM230, TRAPPC4, TRMT112, TSTD1, TUBB2A, TUBB2B, TUBB6, TYMS, UGT2B17, UROS, VPS28, WDR18, YBEY, ZNG1A
